Paper: PMC9820089
Source: Rummagene, which extracts columns of genes from supplementary tables. Genes are given as human symbols even where the study used another organism, and not in the table's order.

Column: ijms-24-00552.nxml--DUB
Caption: are associated with HNSCC might identify new diagnostic and therapeutic strategies for this disease. (**Table 2**)  DUB function in HNSCCCYLDLow expressionUSP4USP7USP9XUSP22USP28BAP1PSMD14PSMD7OTUB1
Genes (10): BAP1, PSMD14, CYLD, USP9X, USP4, USP7, USP22, OTUB1, PSMD7, USP28
